Source: Rummagene, which extracts columns of genes from supplementary tables. Genes are given as human symbols even where the study used another organism, and not in the table's order.

Genes (5): C4A, C6, C5, C2, C3
Column: 13205_2020_Article_2452.nxml--Vaccine_construct_code
Caption: D ectodomain and a C-terminal IgM Fc domain(s). The C-terminus Fc fragments (µCH4 or µCH**3**)  Description about the nomenclature and the design of the chimeric vaccine proteinsC1C2C3C4C5C6

Paper: PMC7541101
